Paper: PMC11881466
Gene lists read by software from the paper's tables and supplementary files (Rummagene). Names were converted to human gene symbols, whatever the organism studied; row order is not kept.

Column: 13052_2025_Article_1882.nxml-Table_2-Gene
Genes (65): CHD7, MAF, FGFR2, HMGB3, SPINT2, CRYAA, FOXE3, VSX2, ZEB2, MITF, GLI2, PITX2, MKS1, LCP1, FZD5, SMO, IPO13, STRA6, MAB21L2, PTCH1, ABCB6, FBN1, CREBBP, DPYD, KMT2D, ACTB, RAB3GAP1, GJA8, ALX1, POMT1, FREM1, RARB, BCOR, KCTD1, GDF6, PAX6, WASHC5, LRP2, ATOH7, WDR11, CRYBA4, SMCHD1, SMOC1, PIGL, FAT1, RAX, SOX3, CRIM1, SALL4, FBN2, SOX2, SHH, SIX3, BMP7, IGBP1, TFAP2A, ALDH1A3, ALG3, HMX1, FGFR1, VAX1, PTPN11, TGDS, ACTG1, BMP4
